Paper: PMC5813753
Source: Rummagene, which extracts columns of genes from supplementary tables. Genes are given as human symbols even where the study used another organism, and not in the table's order.

Column: supp_the2017-0170_onco12313-sup-0004-suppinfo04.xlsx-Gene_lists-Supplemental_Table_1_UNCseq_version_gene_lists; supp_the2017-0170_onco12313-sup-0004-suppinfo04.xlsx-Gene_lists-Unnamed_1
Caption: Supplemental Data
Genes (246): FGFR1 HLA-A TCF3 ERCC1 MRE11 MCL1 SLCO1B1 IDH1 FLT1 MTOR DPYD FLT3 APC2 BRAF MYD88 TCF4 GNAQ PTEN HRAS NTRK1 MTF2 MSH2 FBXW7 TSHR ROS1 ARID1B G6PD HECW1 CSF1R ABL2 NKX2-1 CDKN1B PRKDC NFE2L2 CDKN2B ADRB2 IFNL3 FLT4 AKT1 NELFA ATR EPHA3 RAF1 ROR2 MAP3K1 CEBPA HNF1A CHEK2 MSH6 AMER1 PTK2B GSTM1 IKBKE STK11 TMPRSS2 TET1 UTY JAK2 ARID1A MYC ATM PLK1 ARID5B MDM2 CDC73 PIM1 KRAS CHD5 MYCN H3-3B GSTP1 SMO TET2 MDM4 NOTCH4 ABL1 SMAD4 ALK TNK2 ARID4A ERBB3 GSTT1 TYK2 SETD2 SUPT5H CYP2C9 KDR PTCH1 KDM5B NTRK2 CDK8 BCL2 TERT KMT2A SRC ARID2 ARID5A PIK3R1 AURKA SCN5A FGFR3 MLH1 ERBB2 TOP1 SMAD3 H3-3A SPEN CDKN1A VHL RICTOR PIK3CA PBRM1 NAT2 NRAS PIK3CD JAK3 RB1 CRKL FHIT KDM5A ARID3A MEN1 FOLR1 TSC1 PAX5 DRD2 KEAP1 SMARCB1 PTPRD PDPK1 KMT2C SUPT4H1 SOCS1 NELFB NOTCH3 MYCL CDH1 PTPN11 RUNX1T1 JARID2 ERG GNAS CYP2C19 ADRB1 EPHA6 AKT2 PTK2 NQO1 APC FGFR2 ARID4B HSP90AA1 CDH6 MET ARID3B MAP2K2 COMT GATA3 RUNX1 CDK6 NTRK3 ASXL1 EPHB6 MAP3K8 CYP3A5 PHF6 CTNNB1 CYP3A4 REL RRM1 CDKN2A CYP2C8 WT1 RPTOR TNFAIP3 BRCA1 MAP2K1 KDM6A SMAD2 ITPA EPHA10 TOP2A NPM1 IGF1R IDH2 FKBP9 CHEK1 STAT3 UGT1A1 PAK5 CREBBP GUCY1A2 NF2 KCNJ11 HLA-B CYP2B6 GNA11 RET FGFR4 KDM5C DNMT3A PDGFRB MPL CYP2A6 PHF19 ALOX5 NOTCH2 SUFU CYP4F2 JAK1 IKZF1 BRCA2 ABCB1 NF1 SULT1A1 AKT3 EPHA5 EGFR TP53 MITF CDK4 VKORC1 AR PDGFRA MTHFR SMARCA4 CCND1 CCNE1 NOTCH1 TYMS BCR KIT SETDB1 ERBB4 MAP2K4 TSC2 CYP2D6 TPMT BRD4 MTUS2 CBLB KCNH2 CBL ZNF668 MERTK TGFBR2

Column: supp_the2017-0170_onco12313-sup-0004-suppinfo04.xlsx-Gene_lists-Unnamed_2
Caption: Supplemental Data
Genes (649): MCL1 AFDN TCF4 MRE11 GALNT4 HIF1A EPHA2 JAK2 TOP2A BCL2 TFRC SLC27A2 VKORC1 CXXC5 RBL1 E2F2 ADIRF GPR160 MKI67 STAG2 TP53 MN1 MYCN PRDM1 PAX5 FANCI CYB5B STAT3 HSP90AB1 CBX1 SPEN EPHB6 KAT6A GPHN KCNH2 ERBB3 MYCL FLCN PHF19 JAK3 ALOX5 AURKB DDIT4 ELL ALDH3B1 CYP4B1 E2F5 SNAP91 PTK2 FGFR2 UBE2T BAG1 HECW1 NFKB2 CDC20 PAK5 MYBPH MITF CYP4F2 MLLT1 CAPN5 ZNF668 FLT1 CLEC3B CTCF ACVR1 MECOM SLC39A6 ABL1 GLIPR1 RRM1 STK32B TET1 RHOA PRKAA2 PLEKHA6 GALNT10 AURKA BCL7A PAICS TMEM97 FCGR2B RRAGD MTUS2 VHL DOK1 RAC1 CHGA CDH1 RGS5 HLF ADRB2 VCAM1 H4C9 DICER1 SOX4 HOXD1 TCP1 MDM4 HMGA1 VEGFA RPL28 ZMYM2 REL PAK1 PIK3C2A PRKDC ELN CRKL FZD1 SIAH2 CAPG SRSF3 DSC3 RPN1 MSH2 RAB15 CYP2C9 RAD54L DRD2 FKBP9 HSP90AA1 SRSF2 CCNB1 NTRK3 ARID2 MIA SERPINA3 CDK6 IKBKE RAF1 BRINP3 CENPF CBL ITGA6 RPL37A FANCB CHD5 RARA FLT4 MELK KDM5A ATM MUTYH MAPRE3 SEMA5A GRB7 CD274 DPYD PGR EIF4A2 MYC SCD5 INSM1 MLLT10 CCND2 NSD2 NFE2L2 BHMT NPM1 SMAD2 CHN1 CD14 CEP43 UGT1A1 ABCB1 EPHA3 EPAS1 ALK NDC80 TRIP11 BCL10 ARID4A IDH1 HNF1A HOXA9 STAT6 SUFU TPMT ABCC5 BIRC5 SF3B1 E2F6 EP300 NRAS MDM2 MET GIPC2 GNAQ KRT17 ALOX5AP CDKN1A BCL9 GDPD3 BNIP3L MAOB MAP2K1 ELF4 ARID3B AJUBA CDC6 APC2 CDH6 CBLB LGALS3 E2F7 FGFR1 BRAF KIT EGFR BCR ICA1 MAP3K1 PML CCND1 UCHL1 FOXA1 NSD1 FAM174B GJB5 FOXO3 HYAL2 TBL1XR1 EPHA5 ANTXR1 HOXA11 SLC16A3 FGFR4 PLOD1 PDGFC PRDM16 SYK CDKN2B APC SMAD4 BMP7 FLVCR2 BRCA1 TNFRSF11A RAD51 AMER1 PALLD MAP2K4 TSC1 MUC1 STAT5A RBL2 NACA PHF6 ACTR3B KEAP1 NUTM2A MTOR SCNN1G AFF2 RET JARID2 LIPE ATG5 FH TFAP2A SLC1A2 TSHR CDK8 MALT1 KCNN4 STAT2 EXO1 CYP2C19 TERT SRC PPP2R1A HOXC11 SNX29 PDPK1 MYD88 MAFB BAP1 PHYH MTF2 LMO2 AXIN2 LASP1 TCF3 PTPRD BLM PDCD1LG2 BCL2L1 COMT RAD51C TOX3 NAT1 JAK1 EPHA6 CDK4 FOXM1 U2AF1 FANCL ESD CLTCL1 CDK1 SLC4A4 CTNNB1 CHST15 STAT1 MLH1 CDX2 B2M PLEKHG6 POU2AF1 SULT1A1 AHNAK2 NF1 PICALM CYP2B6 TBX3 TYK2 POLE TLX1 PTK2B NUP214 LMO1 IDH2 AKT2 RB1 GPD1L MTHFR GAS7 HNRNPK CDKN1B GNA11 STK11 PIK3CA TMPRSS2 HIP1 E2F8 PSMD14 TAL2 TBX2 EHBP1 CDH3 CNTRL ST13 MLLT6 SCNN1B PCNA PIM2 CSF3R CFL1 TUBA4A ADRB1 GAREM1 RPTOR GSTT1 SMARCA2 STAT5B RUNX1T1 MYH11 RAP1GDS1 CREBBP CDK2 NOTCH3 ZBTB16 PRRX1 PIK3R1 UNG KDM6A TNFAIP3 NOTCH1 CLP1 HLA-B SMARCB1 SUPT5H RBM10 HMGCS2 LCP1 NKX2-1 ERBB4 KDSR HOXD13 PDGFD UPK1A MERTK BRCA2 TET2 ME3 CCNE1 RAD21 KRAS MAPT NOTCH4 BCL11B E2F1 EPOR SLCO1B1 MT1X HOXA13 LRP10 CRLF2 MLPH PTPN22 TNK2 FOXH1 NQO1 TP63 KRT5 FANCG DDX10 CBFB PALB2 PBRM1 TSC2 PSIP1 PIM3 BRD4 KCNJ11 HOXA3 UBE2C MAF LYL1 BRIP1 FCRL4 PTK7 CYP2J2 PTEN H3-3A HOXC13 FLT3 ICAM5 ERG CEP55 FOSL2 ARID5B CYP2C8 PPFIBP2 EZH2 CIB1 BTK ZNF521 CSF1R HLA-A CYP3A5 CASP8 MRTFA TUBB6 FAP KMT2C TLX3 SMC3 NTRK1 MT2A TOP1 ETS1 CCND3 MOXD1 MLF1 MMP11 TYMS NCOR1 ACSL6 PIM1 IFNL3 BCL11A ANGPTL4 SFRP1 ITPA FHIT NAT2 RPL10 PREX2 KDM6B KRT14 STMN1 NIN KDR PRKN SETD2 SLX4 CNTN2 NFIL3 HPN FANCE NTRK2 VGLL1 MSH6 RRM2 NELFA NUMA1 MYBL2 KIF2C SMARCA4 TAL1 CIITA PTCH1 ARID4B P2RY8 MEN1 FANCA KDM5C FAT1 FBP1 RNF128 CEBPA ERBB2 NRP1 MAP3K8 NELFB AR RAD50 ZNF750 GATA3 NUP98 GMPS IGF1R SET SDHAF2 RUNX1 PER1 CDC73 SCN5A EPHA10 MGRN1 IKZF1 FGFR3 HERPUD1 PTTG1 CHEK2 RUNX2 SPINK1 MLLT3 RICTOR PTPN11 ARID1B SUPT4H1 SDHB RPL22 FABP5 CDKN2C NF2 ORC6 TRAK1 GSTP1 CAVIN3 PAFAH1B2 CHIC2 MYH9 SMAD3 TGFBR2 FANCD2 ABI1 PDGFRB AFF1 MGA FOXC1 UPK2 CDH5 NOTCH2 KMT2A TFPT ADM ABL2 CYP2D6 GAL SH3GL1 HRAS AKT3 IL21R BCL6 NBN PLK1 ERCC1 EEF1A1 SLC4A3 ZRSR2 PHGDH PIK3CD GUCY1A2 PCSK7 CCNA1 SETDB1 BARD1 ARHGEF12 ASXL1 TLR3 TRIM29 FEN1 CDC25A FNBP1 G6PD ARHGAP26 ARID1A WT1 CYP3A4 NSD3 E2F3 CACNB1 PDE4DIP RALGDS ANLN ARID5A CBFA2T3 HOXD11 BCL3 TMEM45B TCEA3 MAP2K2 RABEP1 E2F4 BLVRA CSF1 ATR SFN TTL H3-3B ERCC2 GNAS EMP3 CDKN2A ROS1 PPP1CB DDX6 FANCF SLC9A2 SMO KDM5B CUL3 RIT1 MPL AKT1 PDGFRA UTY YPEL5 GSTM1 CHEK1 EPS15 CYP2A6 ARNT ROR2 ESR1 SOCS1 LEPROTL1 DNMT3A RNF213 FBXW7 MYO7A PMS2 FOLR1 ARID3A BIRC3
